Gene lists read by software from the paper's tables and supplementary files (Rummagene). Names were converted to human gene symbols, whatever the organism studied; row order is not kept.

Genes (488): FFAR1, TECTA, ACOD1, B3GNT9, FTHL17, DZIP1, MMP1, ARK2C, DENND2A, AOAH, TYRO3, SGCZ, SLC6A8, CD244, SACK1C, PDZD2, CFAP276, ADAM23, PPEF2, S100A5, ZNF497, ADAMTSL5, CACNG8, SYT3, TLR3, THAP3, IDO2, HOPX, BAIAP3, TMEM235, HSPA2, ENTPD2, MPL, ELF5, ADGRE1, SOX10, SHROOM3, GPR62, NKAIN3, WDR86, ANKAR, STPG2, MATN2, SMPD3, CAVIN4, FOXN4, FRMD5, ALDH2, CARMIL3, SH3BGR, AQP6, CCKBR, CHL1, TSSK4, BHLHE40, PDZD4, GALNT9, MICAL2, SYTL2, FRRS1L, CLEC2L, ST6GALNAC1, ASMT, PRODH2, CHRM5, COL15A1, FOXP3, FZD2, TRPC5, SYT8, ADGRG3, AGBL3, CTSL, AHSP, F9, GSTA3, UROC1, MAPK15, FZD6, GLYATL2, SULT1E1, EGLN3, SOHLH2, PTPN3, FSIP1, RPRM, KLK8, ANGPTL6, TSHZ2, CDX4, TPPP2, HTRA3, LARP6, TGM7, NEO1, FXYD2, C2CD4C, FGG, FRAS1, C1orf162, TMEM132E, SEZ6L, ANG, TYRP1, PLAU, CATSPERG, ACTRT3, RNF183, CXCL11, ITLN1, EPYC, GAS2L1, TBC1D8B, CPS1, ASB2, BOC, HRCT1, ASAP2, SYCE1, ADGRL2, TC2N, ISLR, DNAAF4, AWAT1, GFRA2, MAPK8IP2, CCN4, OR2L2, GAB1, IPO11, GMPR, ANOS1, ADCY9, TMEM200A, STMN2, C16orf95, NNMT, CD40LG, PIR, AFM, SLC12A5, ACHE, CEACAM4, CETN1, GAS2L2, OTUB2, NALCN, ZNF750, PRR23E, AADACL2, CSN1S1, GRM1, RHOU, FUZ, OR5H1, KRTAP19-1, NPNT, ZBTB46, FOXA2, OTOP2, CCDC80, ARL11, CCKAR, LZTS1, CNTN2, TLDC2, MATCAP1, ASB4, BAIAP2L2, EVX1, FAM110D, ABCA6, NELL2, TBX3, MAB21L2, LRP2BP, CTAG2, MCMDC2, ZFP92, LURAP1L, TMEM201, GRB10, RNF180, SEMA6A, ZPBP2, ADRA1B, DLEU7, CAVIN1, THEM5, IRX3, CD72, SLC37A2, FCGR2A, MRGPRX4, CX3CR1, SLC25A47, OR4D1, ADGRL3, MUCL1, GJA1, HAPLN1, VNN1, AGXT, RPS6KA6, TTC16, MYH7, PTPRM, ABCB1, P2RY14, ACOT12, DOCK4, PTH2R, ESX1, SLC35F4, DNAJB7, NXF3, GYPE, FCAR, PLCB1, KIAA0408, SPRED3, GNLY, DHH, TAS2R16, TMEM190, ZNF584, KCNJ11, FGF5, DMGDH, KRTAP4-4, PLEK2, CLU, C21orf58, SLC7A3, ABCA3, SECTM1, PCDHB12, TIPE3, STAC3, CDH7, ODAM, LAMP5, CSPG4, HEATR9, TSPO2, GPR55, FZD1, KCNJ1, SPMIP3, CDY1, CRYGN, PGR, CCDC190, GGTA1, ANK3, MUCL3, FFAR4, STAB2, ADAMTS10, ME1, DIPK1B, EML1, RUSC2, ALPK1, CTNNA2, TRIM2, ITIH3, IQCF5, TENM2, TSPYL6, FAM13C, KRT6A, FKBP9, ANKRD29, NHERF4, BDKRB1, ESS2, RAET1E, SHE, HJV, CNIH3, NHLH1, SHANK1, H4C13, MINAR1, RAB27B, FOSL1, CYBRD1, SCD, LGALS14, MTUS1, MMP27, IRX1, ATAT1, PKDREJ, EFHC2, FOXD4, DENND5B, IGSF10, CNRIP1, LIPF, OR2K2, CTHRC1, NEFL, SSH3, MYH6, STPG4, LRP3, PCDH11X, TRIM15, GP9, GABRB1, OR8D2, RNF150, H2BC17, TRPM2, NKAIN2, SUN5, SYCP1, B3GNT3, PLA2G12B, REG1A, RND2, ANP32D, LTA, CCL23, ID2, NES, PKD2L1, GAPT, CA14, RDM1, KCNN2, CFAP119, SCAND3, SMPDL3B, PRB4, TSGA10IP, CFAP90, MMP10, MAPRE3, ELOVL2, TAFA4, PF4, MYL2, COL4A5, HCRT, XRCC3, NUDT17, OIT3, TBC1D28, LHFPL3, MUC2, LILRB4, KIR2DS2, PPP3R2, CC2D2B, HRG, CD300A, ZNF579, GPR171, GABRG1, UGT1A1, TDRD12, TAS2R4, PRKD1, RNASE6, NTS, HMX1, ELAVL4, CALHM3, KLHL11, RBM46, ANKRD30BL, PLSCR4, FOXE3, CCL26, ESM1, KLRD1, CCDC154, TRIM72, MPP3, DNASE1L3, OMD, CD19, RTKN2, TEAD1, HTR3B, CACNG1, GJB1, PANK1, HS3ST5, DPP6, SYTL5, IL17A, RXFP1, H2AC8, EFNB1, C3orf52, PTX3, PLEKHS1, TFAP2C, MAL2, FZD9, LGR4, TMEM59L, FRY, ZNF155, TGFBI, ARHGAP42, MCOLN3, WNT10A, ZNF552, WT1, CYP4F8, CYSLTR1, WFDC10B, MNMIP1, KIAA1671, THEMIS, TAC1, IRF2BP1, SAMD11, C14orf132, SLC2A10, SLC17A2, RHBG, TDRD9, KCNV2, AMER3, C1QC, TENM1, ZEB2, ETNPPL, UGT3A1, ATP8B4, CNTD1, GFPT2, CD1A, SLC17A3, RAB3B, KIAA1210, UBQLN3, DEFB121, JPH3, SSC5D, GALNT14, IL17C, KLHL13, COL26A1, RYR2, KLK13, PCDH19, OR8G1, DSC3, FAM167B, RORB, BHLHE41, NSG1, CHRDL1, MED24, FAM151A, RALYL, C22orf15, LHFPL1, MMP16, OR5P2, SCARA3, MCOLN2, MARVELD3, SCGB2A2, CD34, PYGO1, CSHL1, ENPP6, JAG1, IBSP, MPO, MOGAT3, NLRP11, PRR12, TPD52, SPATA19, GJB6, TMCC3, LOX, ASPHD1, RAB42
Column: DataSheet_1.csv--Unnamed_0
Caption: GSE15659 dataset from GEO, a total of 648 differentially expressed transcripts were obtained ( **Table S1**)  Click here for additional data file

Genes (249): SEMA6A, FXYD2, MPP3, TSGA10IP, ITIH3, ASB4, ELOVL2, CATSPERG, ZNF579, CAVIN4, PLAU, ASAP2, SHE, PRKD1, TEAD1, JPH3, MUCL3, SYT3, GJB1, ZNF497, P2RY14, TMEM201, CYSLTR1, CYBRD1, ASMT, EFHC2, NLRP11, ABCA3, TMEM200A, CXCL11, SLC12A5, KCNJ11, ME1, C16orf95, PLA2G12B, TRIM2, ELAVL4, IPO11, HTRA3, CNTN2, MED24, HEATR9, XRCC3, DOCK4, AGBL3, HJV, NHERF4, TSPYL6, NKAIN3, GYPE, CNTD1, MYH6, MAPK15, MATCAP1, MOGAT3, PTH2R, FCAR, ABCB1, CAVIN1, CNIH3, ACHE, HRG, CTNNA2, RND2, TAS2R4, OMD, HCRT, SYTL2, ADAM23, KLK8, TMEM132E, CHRM5, CFAP276, CCKBR, MAL2, RAET1E, COL26A1, FZD6, CTHRC1, ACOT12, DIPK1B, STPG4, PLEKHS1, NUDT17, CCDC154, CFAP119, CD72, BHLHE41, CD40LG, WDR86, RNF150, NES, MYL2, FZD9, PRR12, RAB42, ADAMTS10, SAMD11, PPEF2, PYGO1, PTPRM, KCNN2, THEMIS, ISLR, SHANK1, KLHL11, MMP16, HOPX, WT1, CNRIP1, AMER3, SLC7A3, AOAH, B3GNT9, DENND2A, ID2, LAMP5, S100A5, IRF2BP1, BDKRB1, OIT3, IRX3, OR2K2, ANKAR, TBC1D8B, FAM13C, SCGB2A2, FRMD5, TRPM2, FZD1, FGF5, CACNG1, MYH7, H2BC17, FAM167B, UROC1, C1QC, GPR171, LGR4, ZNF750, KLRD1, CDH7, EVX1, KRT6A, STMN2, FRY, LTA, LRP2BP, TTC16, UGT1A1, MINAR1, CHL1, LHFPL1, NKAIN2, TSSK4, TAC1, FCGR2A, SYCE1, RDM1, NTS, NEO1, NNMT, DENND5B, CFAP90, CX3CR1, PCDH19, LRP3, ADCY9, STPG2, RORB, TRIM72, OTUB2, ZNF155, JAG1, MTUS1, RNF180, ZBTB46, PIR, ADAMTSL5, FZD2, GAB1, PLEK2, LILRB4, RPS6KA6, FUZ, CYP4F8, FOXN4, STAC3, ZPBP2, TMEM59L, CD34, ABCA6, AGXT, AWAT1, C3orf52, BOC, COL15A1, IDO2, RBM46, NALCN, TC2N, SCARA3, ARK2C, TPPP2, TMEM190, GAPT, SECTM1, CD19, FRRS1L, SLC2A10, PTPN3, SSC5D, ANK3, LHFPL3, KIAA0408, RUSC2, ANGPTL6, GABRB1, ATAT1, UGT3A1, SH3BGR, DHH, ENPP6, TMEM235, ZEB2, KIAA1671, C21orf58, MCOLN2, LZTS1, CCN4, THAP3, FOXP3, C22orf15, GPR62, FAM110D, DSC3, RNASE6, GRM1, ST6GALNAC1, ATP8B4, TGFBI, C1orf162, SYTL5, CD244, GPR55, PRODH2, CHRDL1, KLHL13, CD300A
Column: DataSheet_3.csv--lncRNA
Caption: Click here for additional data file

Genes (307): ADAM23, KIAA1210, THEMIS, MED24, ARHGAP42, ELAVL4, ANK3, KCNJ11, CC2D2B, AMER3, GRB10, GPR55, RAB3B, KCNV2, NES, DSC3, ACTRT3, MMP1, FSIP1, FAM167B, DNASE1L3, ANOS1, CDH7, ATAT1, CD244, MCOLN3, CSPG4, LRP2BP, ADAMTSL5, RORB, STAB2, FFAR4, HAPLN1, TSHZ2, CD40LG, TPD52, CCN4, RAB42, GJA1, LTA, TLR3, SYT3, EVX1, CFAP90, CD19, CFAP119, ADCY9, ZNF750, ID2, NUDT17, NPNT, FZD1, CX3CR1, B3GNT9, DIPK1B, MAPK15, LOX, CRYGN, FUZ, SHANK1, MCMDC2, C1orf162, MPO, MPL, RDM1, GAB1, CD300A, RUSC2, LRP3, SYTL2, C14orf132, KCNJ1, ABCB1, ALDH2, ENPP6, FKBP9, EPYC, BDKRB1, C1QC, ZNF552, PLSCR4, TGFBI, ZNF584, NTS, CYBRD1, BAIAP3, KLHL13, KRTAP19-1, RNASE6, DNAAF4, ADRA1B, CAVIN1, TMCC3, CCL23, XRCC3, KLHL11, COL15A1, PLCB1, SMPDL3B, CNTD1, ISLR, LILRB4, TMEM190, CCDC190, FZD9, MATN2, TMEM132E, CD72, UGT1A1, PRODH2, ST6GALNAC1, CNIH3, HTRA3, NKAIN3, BHLHE41, C16orf95, FAM110D, AGXT, FOXE3, TAS2R4, CLEC2L, KRT6A, CNRIP1, IBSP, ZEB2, GRM1, ITIH3, TTC16, ZBTB46, NNMT, TSPO2, DNAJB7, ADAMTS10, HEATR9, SCARA3, LARP6, PLEKHS1, MATCAP1, FZD2, MOGAT3, DHH, NHLH1, ABCA3, RNF180, NKAIN2, PPEF2, CD1A, CXCL11, NEO1, PRKD1, CHL1, LHFPL1, JAG1, TAC1, TMEM200A, FRMD5, KLRD1, MARVELD3, LGR4, H4C13, ASAP2, PLAU, ANKAR, MINAR1, PGR, GYPE, DZIP1, PLA2G12B, ADGRL3, ZFP92, IGSF10, C22orf15, PTPRM, NHERF4, DMGDH, HTR3B, PKD2L1, CCL26, SLC7A3, PIR, GPR171, LAMP5, TBX3, PDZD2, OMD, TSSK4, SSC5D, TECTA, KCNN2, ELF5, CTHRC1, DLEU7, PLEK2, RNF183, IRF2BP1, RTKN2, FCAR, LZTS1, ALPK1, RNF150, IDO2, GFRA2, GPR62, C3orf52, SLC17A3, OIT3, CEACAM4, SLC17A2, FCGR2A, FRY, TRIM2, RND2, SPRED3, CCKAR, COL26A1, C21orf58, AOAH, ZNF155, IPO11, ESM1, FAM13C, CTSL, MMP16, DENND2A, SLC12A5, GMPR, HS3ST5, FTHL17, CCDC154, EML1, ELOVL2, FOXN4, GAPT, MMP10, PCDHB12, ASMT, TMEM59L, S100A5, HCRT, ABCA6, MCOLN2, ME1, EFHC2, TSPYL6, CNTN2, PTH2R, FRAS1, ADGRL2, H2BC17, KIAA1671, DOCK4, P2RY14, PRR12, PCDH19, SLC2A10, TLDC2, FGF5, CYSLTR1, COL4A5, PTX3, PKDREJ, WT1, RHOU, MAPK8IP2, FOXP3, TC2N, ARK2C, MPP3, ANGPTL6, TMEM201, ZNF497, SAMD11, SEMA6A, SLC6A8, WDR86, SHE, TENM2, ATP8B4, FOSL1, SECTM1, MTUS1, SPMIP3, WFDC10B, DENND5B, CD34, GALNT9, PYGO1, TBC1D8B, BOC, ZPBP2, TENM1, AGBL3, MAL2, PTPN3, GFPT2, RAB27B, FZD6, CHRDL1, GJB1, NALCN, EFNB1, RYR2, SHROOM3, CARMIL3, TEAD1, CATSPERG, TIPE3
Column: DataSheet_5.csv--gene
Caption: Click here for additional data file

Paper: PMC8645855
